Paper: PMC11615606
Gene lists read by software from the paper's tables and supplementary files (Rummagene). Names were converted to human gene symbols, whatever the organism studied; row order is not kept.

Column: mmc1.pdf-19-Unnamed_0
Genes (5): RPS25, RPS28, RPS26, RPS29, RPS27
